Paper: PMC8951233
Source: Rummagene, which extracts columns of genes from supplementary tables. Genes are given as human symbols even where the study used another organism, and not in the table's order.

Column: polymers-14-01207.nxml--Groups
Caption: with respect to the dry weight of CNF of the CA cross-linker was added (**Table 1**)  Sample denotationC1C2C3C4C5C6
Genes (5): C3, C5, C6, C2, C4A
